Paper: PMC7492548
Source: Rummagene, which extracts columns of genes from supplementary tables. Genes are given as human symbols even where the study used another organism, and not in the table's order.

Column: Data_Sheet_1.xlsx-Supplementary_Table_1-Supplementary_Table_1_Mutation_counts_between_CLDN18-ARHGAP_and_CLDN18-ARHGAP26_6_-_group_in_the_cohort_of_Shu_et_al_N_32
Caption: and CLDN18-ARHGAP fusion-negative patients in cohorts of Shu et al. and TCGA were analyzed (**Supplementary Tables 1, 2**)  Click here for additional data file
Genes (1752): A1CF, ABCA1, ABCA10, ABCA12, ABCA13, ABCA9, ABCB5, ABCC10, ABCC5, ABI3BP, ABRAXAS1, ACACA, ACAN, ACIN1, ACKR4, ACR, ACRV1, ACSM1, ACTMAP, ADAM10, ADAM22, ADAM28, ADAMTS1, ADAMTS15, ADAMTS16, ADAMTS2, ADAMTS7, ADAMTSL3, ADCK5, ADCY1, ADCY8, ADGRB3, ADGRG2, ADGRG6, ADGRL2, ADH6, ADRA1A, AFAP1L2, AFF3, AFG2A, AGAP2, AGAP5, AGAP6, AGPAT4, AGT, AHCYL1, AHNAK, AHNAK2, AIFM1, ALDH1B1, ALKAL2, ALMS1, ALPG, ALPP, ALX4, AMBRA1, AMER1, AMER3, AMH, AMIGO1, AMIGO3, AMPD1, ANAPC1, ANGPT1, ANGPTL2, ANKIB1, ANKK1, ANKRD10, ANKRD24, ANKRD30B, ANKRD36, ANKRD44, ANKRD46, ANKRD53, ANKRD55, ANKS6, ANO9, ANOS1, ANXA11, AOPEP, AP1G1, AP4M1, AP5B1, APOBEC3B, APOBR, AQP7, AR, ARHGAP1, ARHGAP15, ARHGAP26, ARHGAP35, ARHGAP5, ARHGEF17, ARHGEF2, ARHGEF33, ARHGEF40, ARHGEF5, ARID1A, ARID2, ARID3A, ARMCX4, ARMH4, ARNT, ARX, ASCC3, ASCL1, ASCL4, ASH1L, ASH2L, ASTN1, ASXL1, ASZ1, ATAD3B, ATAD5, ATN1, ATP12A, ATP13A2, ATP2A1, ATP2B3, ATP4A, ATP7A, ATP8A2, ATP8B3, ATP9A, ATXN1, ATXN2L, ATXN3, ATXN7, AVEN, AVPR1A, B4GALT7, BAIAP2, BAIAP2L2, BAMBI, BANK1, BARD1, BAZ1A, BBOX1, BBS10, BBX, BCAR1, BCAT1, BCKDK, BCL2L12, BCL2L2, BCL6B, BCR, BECN2, BEND3, BFSP1, BKGD, BLVRA, BMP15, BMP2K, BMP8B, BOC, BOD1, BPHL, BPIFA3, BPTF, BRCA1, BRCA2, BRD9, BRI3BP, BRINP1, BRSK2, BRWD3, BSN, BSPRY, C10orf88, C1QTNF9, C1orf159, C20orf203, C2orf81, C6, C8orf74, C8orf89, CA5A, CA9, CABP4, CACNA1A, CACNA1C, CACNA1D, CACNA1E, CACNA1G, CACNA1I, CACNG8, CACTIN, CAD, CADM1, CADPS, CALB1, CALHM3, CAMSAP3, CAND2, CAP2, CAPN11, CARD10, CARD9, CASKIN2, CASS4, CATSPERD, CBLN2, CCDC117, CCDC146, CCDC15, CCDC169, CCDC175, CCDC177, CCDC178, CCDC180, CCDC40, CCDC51, CCDC60, CCDC7, CCDC87, CCER1, CCNB3, CCNJL, CD109, CD163, CD163L1, CD1C, CD209, CD300LG, CD33, CDH1, CDH17, CDH4, CDH6, CDH8, CDHR3, CDHR5, CDK11A, CDK11B, CDKL4, CDRT15L2, CDYL2, CEL, CELSR2, CEP112, CEP131, CEP170, CEP170B, CEP250, CES3, CES4A, CETP, CFAP100, CFAP144, CFAP43, CFAP74, CFH, CGB8, CGREF1, CGRRF1, CHD1, CHI3L1, CHRFAM7A, CHRM2, CHRM4, CHRNA7, CHST1, CHST12, CHST14, CIMIP2A, CKAP4, CLASRP, CLCN7, CLDN14, CLDN4, CLEC16A, CLEC18B, CLEC19A, CLEC2L, CLEC4A, CLEC4M, CLIP2, CLK2, CLPTM1L, CLSPN, CLTC, CLUH, CMYA5, CNNM1, CNNM2, CNOT2, CNOT3, CNRIP1, CNTLN, CNTN1, CNTN4, CNTN5, CNTNAP3, CNTNAP3B, CNTNAP4, CNTNAP5, COBL, COG1, COL11A1, COL14A1, COL16A1, COL17A1, COL18A1, COL21A1, COL22A1, COL26A1, COL27A1, COL2A1, COL4A4, COL5A1, COL6A3, COLEC11, CORO7, CP, CPA1, CPAMD8, CPNE8, CR2, CRACR2A, CRAMP1, CRAT, CRB1, CRNN, CROCC, CROT, CRTC2, CRYBA4, CRYBG2, CRYGD, CSMD1, CSMD2, CSMD3, CSPG4, CSTPP1, CTAGE4, CTAGE9, CTDP1, CTNND1, CTSE, CYFIP2, CYP11B1, CYP11B2, CYP19A1, CYP1B1, CYP24A1, CYP2A6, CYP3A7, CYP4F2, CYP4X1, DAB2IP, DACH1, DACH2, DAGLB, DCAF12L2, DCAF4L1, DCAF4L2, DCAF8L2, DCDC1, DCHS1, DCHS2, DCLK1, DCLRE1B, DCSTAMP, DCT, DDC, DDHD1, DDX11, DDX42, DENND1B, DENND4B, DENND5A, DESI1, DGKA, DGKK, DGKZ, DHRS12, DHRS4, DHX34, DICER1, DIDO1, DIO3, DIP2C, DIRAS3, DLC1, DLG2, DLL1, DLL3, DMAP1, DMBT1, DMBX1, DMRT3, DMRTB1, DNAH10, DNAH2, DNAH5, DNAH7, DNAI3, DNAJC24, DNAJC5B, DNHD1, DNM2, DOCK10, DOCK3, DOCK5, DOCK6, DOCK8, DOT1L, DPEP2, DPP10, DPPA4, DPYD, DRD4, DRGX, DSPP, DST, DTX1, DUOX1, EEF1A2, EHD2, EIF2A, EIF3A, EIF5AL1, ELAPOR2, ELAVL4, ELFN2, ELN, ELOA2, ELOVL7, EMG1, ENAM, ENO4, ENOX1, EOMES, EP300, EP400, EPHA1, EPHA10, EPHA3, EPHA5, EPHA6, EPHB3, EPHB6, ERBB2, ERCC6L2, ERICH2, ERICH6, ERICH6B, ERLEC1, ERLN, ERP27, ESPNL, ESRRB, ESX1, EVPL, EXOC3, EXOC3L4, EXOC6, EXT1, EYS, EZHIP, F5, F8, FAAH, FADS6, FAM120B, FAM135B, FAM167A, FAM170B, FAM171B, FAM181B, FAM193B, FAM221B, FAM222A, FAM3A, FAM43A, FAM47A, FAM47C, FAM90A1, FANCD2, FAT2, FAT4, FBN2, FBN3, FBRSL1, FBXO10, FBXO2, FBXW10, FBXW7, FBXW8, FCGBP, FCGR1A, FCGR2C, FCRL3, FCRL5, FCSK, FDX1, FER, FGD5, FGF7, FGFR4, FGFRL1, FHL3, FIG4, FKBP5, FKBP6, FKBP9, FLG, FLG2, FLNC, FLRT2, FLT4, FMC1-LUC7L2, FMN2, FMNL1, FNBP4, FOCAD, FOXD4, FOXD4L1, FOXD4L4, FOXK1, FOXN4, FRAS1, FREM1, FRG1, FRG2B, FRG2C, FRMPD1, FRMPD2, FRMPD3, FSCB, FSD1, FSHR, FSIP2, FSTL5, FUS, GABRB2, GABRB3, GABRG2, GABRG3, GABRR1, GAD2, GAGE12J, GALNT9, GALR3, GAR1, GARIN4, GATAD1, GATD1, GBP6, GCC2, GCLC, GCNA, GDF7, GDF9, GFPT2, GFY, GGA1, GGT1, GJD3, GJD4, GLB1L3, GLI3, GLT1D1, GLUD2, GMEB2, GNAI3, GNAL, GNPAT, GNS, GOLGA6A, GOLGA6C, GOLGA6L1, GOLGA6L10, GOLGA6L22, GOLGA6L4, GOLGA6L6, GOLGA8H, GOLGA8J, GOLGA8K, GOLGA8M, GOLGA8O, GOLGA8R, GORAB, GP1BA, GP2, GPAT2, GPHA2, GPIHBP1, GPR108, GPR139, GPR158, GPR161, GPR26, GPR55, GPR68, GPRIN1, GREM1, GRID1, GRIK3, GRIN2B, GRIN3B, GRK1, GRM6, GRM7, GSPT2, GTF2I, GTF2IRD2, GUCY1A1, H1-8, H2AC1, H2AC14, H2BC11, H4C12, H4C5, HACD1, HAPLN4, HAS1, HAVCR1, HBZ, HCAR1, HCAR2, HCLS1, HCN1, HCN3, HCN4, HDAC2, HDAC4, HDGFL2, HECW1, HELZ, HELZ2, HERC1, HERC2, HFM1, HGFAC, HGSNAT, HHIPL2, HIPK2, HK1, HK2, HKDC1, HMCN1, HMCN2, HMG20B, HNRNPCL2, HNRNPH2, HOMER2, HOMEZ, HOXD12, HOXD9, HP1BP3, HPN, HPS5, HR, HRAS, HRCT1, HRH3, HRNR, HS3ST3A1, HS3ST3B1, HS3ST6, HS6ST2, HSPA13, HSPA6, HSPBP1, HTT, HYDIN, IBTK, ICA1, ICAM5, IFNA17, IFNA4, IFTAP, IGDCC3, IGF1R, IGF2R, IGFBP2, IGFN1, IGLL1, IGSF1, IGSF3, IL27RA, IL32, IL4R, IL7, INF2, INSC, INSM2, INSR, INTS3, INTS4, IP6K1, IRF2BPL, IRF5, IRX3, IRX4, ISLR2, ISM2, ITGA11, ITGA4, ITGAL, ITGAM, ITGB5, ITIH2, ITIH3, ITIH6, ITPR1, IVL, IYD, IZUMO1R, JAKMIP1, JARID2, KANK3, KAT6B, KBTBD12, KBTBD2, KCNA10, KCNA4, KCNA5, KCNA6, KCNAB1, KCNK16, KCNMA1, KCNN3, KCNQ2, KCNQ5, KCNS3, KCNV1, KDM3A, KDM4B, KDM4E, KDM6A, KDM6B, KHDC4, KIAA0040, KIAA0513, KIF16B, KIF17, KIF25, KIF7, KIFBP, KIRREL1, KLF12, KLHDC8A, KLHDC8B, KLHL13, KLHL34, KLHL40, KLRB1, KMT2B, KMT2C, KMT2D, KMT2E, KNL1, KPNA4, KRT1, KRT10, KRT2, KRT3, KRT35, KRT6C, KRT71, KRT74, KRT79, KRT81, KRT9, KRTAP1-1, KRTAP10-10, KRTAP10-4, KRTAP10-6, KRTAP10-7, KRTAP10-8, KRTAP15-1, KRTAP2-3, KRTAP4-12, KRTAP4-3, KRTAP4-4, KRTAP4-5, KRTAP4-6, KRTAP4-7, KRTAP4-8, KRTAP5-1, KRTAP5-10, KRTAP5-2, KRTAP5-3, KRTAP5-4, KRTAP5-5, KRTAP5-8, KRTAP9-1, KRTAP9-2, KRTAP9-7, KRTCAP3, KSR2, KYAT1, L3MBTL4, LAMA2, LAMC3, LAPTM5, LARP1, LATS2, LBX1, LCE1F, LCE4A, LCP2, LDLRAD1, LDLRAD3, LENG9, LGALS9B, LGR4, LIAT1, LIG3, LILRA1, LIM2, LINGO1, LMNA, LMNB2, LONRF1, LOXHD1, LOXL1, LPA, LRFN4, LRIT2, LRP1, LRP12, LRP1B, LRP2, LRRC24, LRRC47, LRRC74B, LRRIQ1, LRRK2, LRRN3, LRRTM3, LRTM3, LTBP1, LTBP2, LTK, LTN1, LUZP4, LVRN, LYZL6, LZTS1, MAD1L1, MADCAM1, MADD, MAFA, MAG, MAGEB1, MAGEB6, MAGEC1, MAGEC2, MAGEE1, MAGI1, MALRD1, MAMDC4, MAML2, MAN2B1, MAP1B, MAP2, MAP2K7, MAP3K15, MAP3K2, MAP3K9, MAP7D1, MAP9, MAPK8IP1, MARK2, MASP1, MATK, MAZ, MBNL3, MCC, MCF2L2, MCFD2, MCM4, MCUB, MDN1, MED12, MEF2A, MEGF11, MESP1, MESP2, METTL6, MEX3C, MFHAS1, MFSD2A, MGA, MGAM, MIA2, MIA3, MICAL2, MKRN3, MLYCD, MMP12, MMP15, MMP9, MOB3A, MORN1, MPLKIP, MPP7, MRC2, MROH2B, MROH7, MROH9, MRPL14, MRPS5, MSANTD4, MSH3, MSLN, MST1, MTCL2, MTERF1, MTERF4, MTOR, MUC1, MUC12, MUC16, MUC17, MUC19, MUC2, MUC20, MUC4, MUC5B, MUSK, MXRA5, MYBPC1, MYBPC2, MYBPH, MYCT1, MYH10, MYH6, MYH7B, MYH8, MYO10, MYO15A, MYO19, MYO1H, MYO3A, MYO7B, MYRIP, MYT1, N4BP2L1, NAA11, NACAD, NALF1, NALF2, NANOG, NAP1L3, NARF, NAV1, NBEA, NBPF1, NBPF10, NBPF11, NBPF12, NBPF14, NBPF6, NBPF8, NCAM2, NCAN, NCAPD2, NCKAP1, NCOA3, NCOR2, NCR1, NEB, NEBL, NEDD4L, NEFH, NEU2, NEURL1B, NEXMIF, NF1, NFAT5, NFKBIZ, NFXL1, NGFR, NGRN, NISCH, NKAIN2, NKD2, NKX3-1, NLGN2, NLGN4Y, NLRP14, NLRP3, NLRP7, NMB, NME3, NOD2, NOMO3, NOP9, NOS1, NOS2, NOTCH2, NOVA1, NOX4, NPHP4, NPIPA1, NPIPA5, NPIPB9, NR0B1, NRCAM, NRG2, NRG3, NRXN1, NSD2, NSFL1C, NTHL1, NTNG2, NUDCD2, NUP188, NUTM2B, NWD1, NYAP1, NYAP2, OBSCN, OBSL1, OCSTAMP, OGDHL, OGFR, OLFML3, OPRD1, OPRM1, OR10G2, OR11H1, OR11H12, OR13C2, OR13C9, OR13H1, OR1L4, OR2L2, OR2L8, OR2M3, OR2T2, OR2T27, OR2T29, OR2T33, OR2T34, OR4D10, OR4F17, OR4K5, OR4L1, OR4M2, OR4S1, OR51I2, OR51M1, OR52L1, OR5H14, OR5T2, OR7G3, OR8A1, OR8J1, OR9A4, ORC3, OSBPL1A, OSBPL3, OTOA, OTOF, OTOGL, OVGP1, P2RY14, PABPC1, PABPC3, PACRG, PAGE5, PALLD, PAPPA, PAPPA2, PAQR8, PARD3B, PARP10, PARP4, PARVG, PASK, PATL2, PAX4, PAX7, PCDH11X, PCDH17, PCDHA12, PCDHA5, PCDHAC1, PCDHAC2, PCDHB10, PCDHB12, PCDHB13, PCDHB3, PCDHB4, PCDHB5, PCDHB7, PCDHB9, PCDHGA1, PCDHGA12, PCDHGA5, PCDHGB1, PCDHGC3, PCLO, PCMTD1, PCNT, PCSK1N, PCSK6, PCTP, PDCD2L, PDE1A, PDE4DIP, PDE6B, PDGFRB, PDHA2, PEAR1, PECR, PER1, PER2, PER3, PFDN5, PGK2, PHACTR1, PHACTR4, PHF2, PHF20L1, PHGR1, PHKA1, PHKG1, PHLDB1, PHLDB2, PHYHIP, PI4KA, PIDD1, PIGR, PIGU, PIK3C2B, PIK3CA, PIK3R2, PIP4P2, PITPNM2, PJA2, PKD1L2, PKDREJ, PKP1, PLA2G10, PLAT, PLEC, PLEKHG4, PLEKHG4B, PLEKHM3, PLIN3, PLIN4, PLPPR3, PLXNB1, PLXNC1, PLXND1, PMS2, PNLIPRP2, PNPLA2, PNPLA7, PODN, POLA1, POLR2B, POLRMT, POMZP3, PON3, POPDC2, POR, POTEC, POTED, POTEE, POTEF, POTEH, POTEM, POU4F1, POU4F2, POU6F2, PPARA, PPL, PPP1R2, PPP1R37, PPP1R3A, PPRC1, PRAG1, PRAMEF1, PRAMEF11, PRAMEF12, PRAMEF2, PRAMEF4, PRB1, PRB2, PRB3, PRDM15, PRDM16, PRDM2, PRDM9, PREX1, PREX2, PRF1, PRG4, PRIM2, PRKACA, PRKAR1B, PRLR, PRMT7, PRODH2, PROX1, PRPF4, PRPF40B, PRR12, PRR20A, PRR21, PRR23D1, PRR36, PRR9, PRRT4, PRSS3, PRTG, PRX, PSEN1, PSG11, PSG4, PSIP1, PSMC4, PTBP2, PTGR2, PTPA, PTPN11, PTPN9, PTPRM, PTPRQ, PTPRS, PTX4, PUM1, PVRIG, PXDN, PXDNL, PYGB, QNG1, QRICH2, RAB11FIP3, RAB42, RAB6B, RAD17, RAD21, RADIL, RAET1L, RANBP3L, RAPH1, RASA4B, RASAL1, RASGEF1C, RASGRF1, RASGRF2, RBBP8NL, RBM10, RBM12, RBM19, RBM23, RBM33, RBM6, RBMS1, RBMX, RBMXL3, RBP3, RC3H2, RCC1L, RCN3, RECQL5, RERG, RET, REXO1, RFPL2, RFPL4AL1, RGL3, RGPD4, RHOA, RHOV, RHPN2, RIMBP3B, RIMS1, RIN3, RIPK4, RMDN2, RNASEL, RNF112, RNF113B, RNF213, RNF215, RNF217, RNF220, RNF34, RNF43, ROCK1, RP1, RP1L1, RPAP1, RPGR, RPGRIP1L, RPL14, RPL22, RPL39, RPS6KA2, RPS6KL1, RPS9, RPTN, RRBP1, RREB1, RRP7A, RSPH10B, RSPH3, RSU1, RTBDN, RTL1, RTL3, RTN4RL1, RUMY1, RUNDC3B, RUNX2, RUSC1, S100A13, SAA2, SAAL1, SACK1F, SACS, SAFB, SBNO1, SBNO2, SBSN, SCAF1, SCAF8, SCD, SCML1, SCN3A, SCN4A, SCN5A, SCN7A, SCN8A, SCN9A, SCRIB, SEC61A1, SELENOO, SELPLG, SEMA3E, SEMA4A, SEMA6A, SEMG1, SERINC4, SERPINA6, SERPINB10, SERPINE1, SERTM1, SETD1B, SF3A3, SFMBT2, SFRP1, SFTPA1, SGCA, SGCZ, SGSM1, SH2D2A, SH3GLB2, SH3TC1, SHANK2, SHC4, SHPK, SIGLEC1, SIK2, SIK3, SIMC1, SIPA1, SIRPA, SIRPB1, SKIDA1, SKOR1, SKOR2, SLC12A2, SLC13A3, SLC13A5, SLC15A2, SLC15A4, SLC17A7, SLC22A11, SLC22A7, SLC22A8, SLC26A3, SLC2A3, SLC2A5, SLC35A2, SLC35A4, SLC35E2B, SLC36A4, SLC39A11, SLC3A2, SLC4A1, SLC4A2, SLC4A7, SLC5A10, SLC5A11, SLC6A14, SLC6A15, SLC6A3, SLC7A11, SLC9B1, SLCO1C1, SLIT2, SMARCA2, SMARCA4, SMC1B, SMC4, SMG6, SMOX, SMYD1, SNTG2, SNU13, SNX27, SNX9, SOCS3, SON, SORBS3, SORCS1, SOX1, SOX2, SOX21, SPACA1, SPAG16, SPATA21, SPATA3, SPATA31A5, SPATA31C1, SPATA31E1, SPATA31F1, SPATA31H1, SPDYC, SPDYE1, SPDYE5, SPDYE6, SPEF2, SPEG, SPMIP4, SPOCD1, SPRN, SPRR2B, SPRR2E, SPRR3, SPTBN2, SPZ1, SRCAP, SRGAP1, SRRD, SRRM5, SSC5D, SSTR2, ST6GALNAC3, ST8SIA6, STAC2, STAG2, STAT5B, STK32C, STK39, STKLD1, STON2, STT3A, STX17, STX18, STX7, SULF1, SULT2B1, SUOX, SUPT16H, SUPT20HL1, SUPT6H, SUSD1, SUSD2, SWAP70, SYCE1, SYNE1, SYT9, TADA3, TAF11, TAF15, TAF1L, TANC2, TAPBPL, TARP, TAS1R2, TAS2R16, TASP1, TATDN3, TBKBP1, TBP, TBPL2, TBX18, TBX22, TCEANC, TCF23, TCF7L1, TCHH, TCOF1, TCP11, TCTN2, TDG, TDRD5, TEAD1, TECTA, TEPSIN, TGFBR1, TGFBR2, TGIF2LX, TGM1, THAP12, THBS2, THOC3, THOP1, THSD7A, THSD7B, TIGD7, TIMELESS, TJP3, TKTL1, TLL1, TM4SF19, TMC3, TMC6, TMCC2, TMEM108, TMEM131L, TMEM132D, TMEM132E, TMEM14B, TMEM170B, TMEM186, TMEM191C, TMEM53, TMEM67, TMEM88, TMF1, TMIE, TMOD1, TMPRSS13, TMPRSS9, TMTC1, TNNI1, TNPO2, TNRC18, TNRC6A, TNRC6C, TNS1, TNS2, TOP1MT, TOR1AIP1, TP53, TP63, TPCN2, TPD52L1, TPO, TPP2, TPPP, TRAPPC10, TRAPPC12, TRAPPC9, TRIM24, TRIM47, TRIM61, TRIM64B, TRIOBP, TRIP6, TRNAU1AP, TRO, TROAP, TRPA1, TSHZ3, TSKU, TSNARE1, TSPYL6, TTC16, TTC38, TTC7B, TTLL2, TTN, TUBA1A, TUBA3C, TUBA3D, TUBB2B, TUBB4A, TUBB8, TUBGCP3, TUBGCP6, TULP1, TULP2, TVP23C, TXLNB, TXNDC2, UBA1, UBB, UBC, UBE2O, UBE4A, UBN2, UBQLN1, UBR5, UBTFL1, UBXN10, UBXN11, UGT1A5, UMOD, UNC80, UNC93B1, UQCC1, USH2A, USP17L20, USP17L4, USP32, USP36, USP47, USP6, USP6NL, UTP4, UTRN, UTY, VASH1, VCX, VCX3A, VCX3B, VEPH1, VEZT, VNN2, VPS13B, WASHC1, WBP1, WDR11, WDR64, WDR82, WDR87, WDR88, WDR90, WNT3, WNT3A, WNT5B, WNT8B, WRN, WRNIP1, WSCD1, WSCD2, WWC1, WWTR1, XBP1, XPA, XPO6, XYLB, ZAN, ZBED11, ZBTB7A, ZDBF2, ZDHHC11, ZDHHC15, ZFHX3, ZFHX4, ZFP92, ZFPM1, ZFPM2, ZFR2, ZFTRAF1, ZFYVE1, ZHX2, ZIC4, ZIC5, ZMAT1, ZNF117, ZNF154, ZNF17, ZNF19, ZNF208, ZNF224, ZNF248, ZNF25, ZNF254, ZNF256, ZNF257, ZNF266, ZNF267, ZNF273, ZNF282, ZNF302, ZNF331, ZNF343, ZNF347, ZNF385D, ZNF417, ZNF419, ZNF423, ZNF429, ZNF43, ZNF430, ZNF431, ZNF461, ZNF468, ZNF492, ZNF506, ZNF512B, ZNF516, ZNF517, ZNF518B, ZNF530, ZNF534, ZNF536, ZNF559, ZNF560, ZNF57, ZNF570, ZNF585B, ZNF595, ZNF610, ZNF615, ZNF626, ZNF648, ZNF652, ZNF672, ZNF675, ZNF676, ZNF682, ZNF705A, ZNF708, ZNF709, ZNF71, ZNF717, ZNF721, ZNF727, ZNF728, ZNF729, ZNF737, ZNF749, ZNF775, ZNF787, ZNF804A, ZNF813, ZNF814, ZNF831, ZNF835, ZNF850, ZNF883, ZNF90, ZNF91, ZNF93, ZNF98, ZNF99, ZNG1A, ZP3, ZRANB3, ZSCAN10, ZSCAN21, ZSCAN5A, ZXDA, ZXDC, ZYG11A, ZYG11B
